Paper: PMC6102306
Source: Rummagene, which extracts columns of genes from supplementary tables. Genes are given as human symbols even where the study used another organism, and not in the table's order.

Column: 41598_2018_Article_30602.nxml--Unnamed_0
Caption: one day (n = 3) and then rested for 24 hours (NCBI accession number: GSE82**1**)  Genes altered by cigarette smoke exposurelogFCAOX2PCFLARARHGEF11PPT1CAP1DSCAML1ELAC2ARHGAP44MYOCDTRIP11ENOX1
Genes (8): ARHGAP44, ARHGEF11, DSCAML1, ELAC2, ENOX1, MYOCD, PPT1, TRIP11
